Paper: PMC10241996
Source: Rummagene, which extracts columns of genes from supplementary tables. Genes are given as human symbols even where the study used another organism, and not in the table's order.

Column: DataSheet1.DOCX-0-Gene_symbol
Caption: Click here for additional data file
Genes (2150): AADAT, AAMDC, ABCA13, ABCA8, ABCB1, ABHD11, ABLIM1, ABLIM2, ABLIM3, ABRA, ABRAXAS2, ACAA2, ACAD9, ACADL, ACADM, ACADSB, ACER3, ACOT13, ACOT4, ACOX2, ACSM3, ACTA1, ACTA2, ACTB, ACTC1, ACTG1, ACTG2, ACTR2, ACTRT3, ACVR1C, ACYP2, ADA2, ADAM23, ADAM28, ADAMTS3, ADAMTS5, ADAMTS6, ADAMTS9, ADAMTSL1, ADAMTSL3, ADAP2, ADARB1, ADAT2, ADCY4, ADCY9, ADD3, ADGRA2, ADGRA3, ADGRG4, ADGRL3, ADGRL4, ADH1A, ADH1C, ADH6, ADIPOQ, ADO, ADRA1B, ADRA2A, ADRA2C, AFF2, AGA, AGAP4, AGBL2, AGFG2, AGL, AGMAT, AGO1, AGPAT4, AGTPBP1, AGTR1, AHNAK, AHR, AHRR, AIF1L, AK9, AKR1C1, ALDH1A1, ALDH1A3, ALDH1L2, ALDH2, ALDH4A1, ALG1, ALKAL1, ALMS1, ALPK2, AMHR2, AMIGO2, AMOTL2, AMPH, ANAPC15, ANGPT1, ANGPTL1, ANGPTL7, ANK1, ANK3, ANKRD11, ANKRD12, ANKRD13A, ANKRD26, ANKRD29, ANKRD36B, ANKRD42, ANKRD44, ANKRD45, ANKRD50, ANKRD6, ANKRD9, ANLN, ANO1, ANO4, ANPEP, ANTXR1, ANXA1, ANXA10, ANXA2, AOX1, AP1S3, AP2B1, AP4S1, AP5M1, AP5S1, APC, APCDD1, APCDD1L, APLF, APLN, APOB, APOD, APOLD1, APOO, APOOL, APP, APPL2, AQP1, AQP11, AQP9, ARB2A, ARG2, ARHGAP18, ARHGAP23, ARHGAP24, ARHGAP28, ARHGAP31, ARHGDIB, ARHGEF10, ARHGEF17, ARHGEF28, ARHGEF5, ARHGEF6, ARHGEF9, ARID5B, ARL10, ARL4A, ARL4C, ARMC2, ARMC9, ARMCX3, ARSJ, ARV1, ARVCF, ASB5, ASCC3, ASH1L, ASIC5, ASL, ASNS, ASPA, ASPM, ASRGL1, ASTN2, ATF7, ATG10, ATG14, ATMIN, ATOH8, ATP10A, ATP10D, ATP11A, ATP1A2, ATP5F1E, ATXN3, AUNIP, AUTS2, AVIL, B3GALNT1, B3GALT4, B3GAT3, B4GALT5, B4GALT6, B9D1, BAALC, BAAT, BACH2, BAG2, BBC3, BBS1, BBS12, BBS9, BCAM, BCAT1, BCKDHB, BCL2, BCL2A1, BCL2L11, BCLAF3, BCORL1, BCR, BDNF, BEND5, BEND6, BET1, BEX1, BEX2, BEX3, BKGD, BLTP1, BMAL2, BMP2, BOD1, BORCS7, BRCA1, BRCC3, BRD2, BST1, BTG3, BTN1A1, BTN2A1, BUB1B, C11orf52, C11orf65, C11orf71, C12orf42, C14orf132, C17orf67, C1GALT1, C1QTNF2, C1QTNF3, C1QTNF4, C1QTNF7, C1RL, C1orf167, C1orf53, C20orf141, C21orf58, C4B, C5, C5orf24, C6, C7, C7orf25, C8orf34, C8orf48, C8orf58, CA11, CA2, CA9, CACNA1C, CACUL1, CALCRL, CALD1, CALHM5, CALM1, CALM2, CAMK1D, CAMK2N1, CAMTA1, CAP2, CAPN1, CAPN10, CAPRIN1, CAPS, CAPS2, CAPSL, CAPZA2, CAPZA3, CARD9, CARF, CARMIL1, CASD1, CASP8, CAST, CATSPER1, CAV1, CAV2, CAV3, CAVIN3, CBR4, CBS, CC2D1B, CCBE1, CCDC102B, CCDC112, CCDC13, CCDC171, CCDC190, CCDC191, CCDC40, CCDC62, CCDC71, CCDC74B, CCDC81, CCDC87, CCDC88A, CCDC90B, CCDC91, CCL13, CCL16, CCL28, CCL8, CCN1, CCN2, CCN4, CCNB2, CCND2, CCNJL, CCNK, CCNL2, CCPG1, CCT6B, CD163L1, CD1B, CD24, CD248, CD28, CD46, CD48, CD59, CD82, CDADC1, CDC23, CDC25C, CDC42BPA, CDC42EP2, CDC42EP4, CDC45, CDC7, CDCA5, CDCA7, CDCP1, CDH11, CDH13, CDH15, CDH2, CDH8, CDK14, CDK5RAP2, CDKL5, CDKN2A, CDKN2B, CDKN3, CDS2, CELA3B, CELSR1, CEMIP, CENPA, CENPF, CENPI, CENPK, CENPM, CENPN, CENPU, CENPW, CEP112, CEP126, CEP128, CEP15, CEP162, CEP19, CEP290, CEP41, CEP43, CEP55, CEP72, CEP83, CETN3, CFAP299, CFAP300, CFAP44, CFAP53, CFAP68, CFAP70, CFAP97, CFL2, CFLAR, CH25H, CHI3L1, CHKA, CHMP2B, CHMP5, CHST2, CILK1, CILP, CIMAP1A, CIP2A, CIRBP, CIT, CITED2, CKAP2L, CKLF, CKMT2, CLBA1, CLCN3, CLEC3A, CLIC3, CLIC4, CLK3, CLK4, CLMB, CLSPN, CLXN, CMKLR1, CMKLR2, CMTM8, CNN1, CNST, CNTNAP4, COA3, COL10A1, COL11A1, COL13A1, COL14A1, COL15A1, COL1A1, COL1A2, COL21A1, COL2A1, COL4A5, COLEC12, COLQ, COMMD6, COMMD8, COP1, COQ2, CORT, COX11, COX20, CP, CPA2, CPE, CPS1, CPSF3, CPT1C, CPVL, CREBL2, CRIM1, CRIP1, CRISPLD1, CRNKL1, CRTAC1, CRTAM, CRTC1, CRYBB2, CSH1, CSN3, CSPG4, CSRP2, CST6, CSTA, CSTF2T, CTAGE1, CTDSP1, CTH, CTNND2, CTPS1, CTSZ, CTTN, CUL5, CUL7, CX3CR1, CXADR, CXCL1, CXCL12, CXCL14, CYB5R2, CYB5R4, CYP19A1, CYP20A1, CYP39A1, CYP3A5, CYP4F12, CYP4V2, CYP4X1, CYTH4, DAPK1, DARS2, DAW1, DBN1, DBNL, DCAF8, DCBLD1, DCBLD2, DCD, DCK, DCLK1, DCN, DCTN6, DDAH1, DDX17, DDX3Y, DDX50, DDX52, DENND2A, DENND4A, DENND4C, DEPDC1, DEPDC4, DEPP1, DEPTOR, DET1, DGKG, DGKH, DGKI, DGKZ, DGLUCY, DHCR24, DHFR, DHFR2, DHX34, DHX40, DIAPH2, DIAPH3, DIPK2A, DISC1, DISP1, DKK1, DKK4, DLD, DLGAP4, DLGAP5, DLL1, DLX1, DLX4, DMD, DMRTC1, DMXL1, DNAAF4, DNAH11, DNAI3, DNAI4, DNAI7, DNAJB6, DNAJC10, DNAJC18, DNAJC19, DNAJC21, DNAJC28, DNAL1, DNHD1, DNMT3B, DOCK1, DOCK10, DOCK3, DOCK7, DOCK8, DOK5, DOK6, DOK7, DOLK, DOP1B, DPCD, DPF3, DPH6, DPT, DPYD, DRC3, DRC8, DRC9, DRD1, DSC2, DSC3, DSEL, DST, DSTN, DTD2, DTL, DTWD1, DTWD2, DUSP18, DUSP19, DUSP22, DUSP4, DUX4, DVL3, DYNC2LI1, DYNLL1, DYNLT1, DYNLT3, DYRK2, DZANK1, DZIP3, E2F1, E2F2, E2F7, E2F8, EAF2, EBF3, ECM2, EDIL3, EDN1, EDN2, EDNRA, EDNRB, EEF2KMT, EFCAB11, EFEMP1, EFHB, EFHC1, EFHC2, EFNA1, EFNB2, EGFL6, EGR1, EGR2, EGR3, EHD2, EHD3, EID1, EID2, EIF1AY, EIF2S2, ELAC1, ELF2, ELN, EME2, EML4, EMX2, ENAH, ENC1, ENKUR, ENOX2, ENPEP, ENY2, EOGT, EPB41L3, EPB41L4A, EPC2, EPDR1, EPHA3, EPHA5, EPPK1, EPS8L1, ERCC6L2, ERCC8, ERICH1, ERICH5, ERLIN2, ERMN, ERN1, ERO1A, ERRFI1, ESCO2, ESM1, ESR1, ESYT2, ETV1, ETV5, EVL, EXO1, EXOC6, EXOC6B, EXOC7, EXOG, EXOSC2, EXTL2, EYA1, EYA2, EZR, F13A1, F2R, F3, FAABTP, FABP5, FADD, FAIM, FAM107B, FAM120AOS, FAM13B, FAM13C, FAM167A, FAM20A, FAM216A, FAM43B, FAM86B1, FAM90A1, FANCA, FANCD2, FANCF, FANCI, FANCL, FANCM, FARSB, FAT4, FAXC, FBLIM1, FBLN2, FBN2, FBXL16, FBXL17, FBXL2, FBXO15, FBXO36, FBXO4, FBXW10B, FCRL4, FER, FERMT1, FEZ2, FGD4, FGD5, FGF14, FGF5, FGF7, FGF9, FGFBP3, FGFR1, FGFR3, FGL2, FHAD1, FHL2, FHOD3, FIGNL1, FILIP1, FIRRM, FJX1, FKBP1A, FKBP3, FKTN, FLG, FLNB, FLRT2, FLRT3, FMN1, FMN2, FMNL3, FMO1, FMO3, FMO4, FN1, FNDC1, FNTA, FOLH1, FOS, FOXL2, FOXM1, FRAS1, FRG1, FRMD4A, FRMD4B, FRMPD4, FRY, FRZB, FSIP1, FTH1, FXN, FZD1, FZD3, FZD7, G2E3, GAD1, GALNT1, GALNT12, GALNT13, GALNT18, GALNT3, GAP43, GAREM1, GAS1, GAS2L3, GATM, GBA3, GCLC, GCNA, GCNT3, GDF10, GDF6, GFOD1, GFRA1, GGH, GHR, GIMAP1, GINS1, GINS2, GK, GLCE, GLDC, GLDN, GLIPR1, GLIPR2, GLRA3, GLYATL1, GLYATL2, GMIP, GMPPB, GNA14, GNAZ, GNB5, GNG11, GNG2, GNPTAB, GOLGA3, GOLIM4, GOPC, GPALPP1, GPATCH2, GPD1L, GPER1, GPM6B, GPNMB, GPR161, GPR183, GPR19, GPRC5C, GPX7, GRB10, GRB14, GREM1, GREM2, GRIA3, GRK4, GSC2, GSTA2, GSTT2, GTF2H5, GTF2I, GTF3C6, GXYLT1, GYS1, GZMK, H2AJ, H4C1, H4C13, H4C2, H4C3, H4C5, HACD1, HACD2, HACD4, HARS2, HAS2, HAS3, HASPIN, HAUS3, HAUS6, HBB, HBM, HBS1L, HCN2, HDAC9, HDX, HEATR3, HEATR5A, HECW2, HELLS, HEMK1, HERC2, HERC3, HERC4, HERC6, HERPUD2, HEY1, HEY2, HEYL, HFE, HFM1, HHAT, HHIP, HIBCH, HILPDA, HIP1, HIPK2, HKDC1, HLA-DPA1, HLA-DQB1, HLCS, HLF, HMCN1, HMGA2, HMGN5, HMMR, HNMT, HNRNPA3, HNRNPL, HNRNPU, HOMER1, HOMER2, HOMEZ, HORMAD2, HOXB2, HOXC8, HOXD1, HOXD10, HRCT1, HROB, HS2ST1, HS3ST2, HS6ST3, HSD11B1, HSD17B12, HSF2BP, HSP90AA1, HSPA12A, HSPA4L, HSPA8, HSPB3, HTR2A, HTR2B, HTR3A, HTR7, HTRA3, HYCC1, IARS1, ICAM1, ICE2, ICMT, ID2, ID4, IDNK, IFI27, IFI44L, IFNE, IFNLR1, IFT25, IFT27, IFT38, IFT56, IFT70A, IFT74, IFT80, IFT81, IFT88, IGF1, IGF1R, IGF2BP1, IGF2BP2, IGF2BP3, IGFBP1, IGFBP2, IGFBP3, IGFBP5, IGFBP7, IGSF10, IHO1, IL11, IL11RA, IL13RA2, IL15, IL16, IL17B, IL17C, IL20RB, IL23R, IL6, IL7, IL7R, INHBA, INKA1, IQCE, IRAG1, IRAK1BP1, IREB2, IRF3, IRF8, IRX3, ISCA1, ITCH, ITGA4, ITGA6, ITGA7, ITGA8, ITGAV, ITGB3, ITGBL1, ITIH5, JADE2, JAK2, JARID2, JDP2, JHY, JMJD1C, JMY, JPT1, JRK, KALRN, KANK2, KATNAL2, KATNBL1, KBTBD3, KBTBD8, KCNAB2, KCNB1, KCND2, KCNE3, KCNJ15, KCNJ2, KCNJ6, KCNJ8, KCNK17, KCNK2, KCNMA1, KCNMB1, KCNN4, KCNS3, KCTD10, KCTD16, KCTD8, KCTD9, KDM5D, KHNYN, KIAA0408, KIAA0586, KIAA1217, KIAA1549, KIAA1549L, KIAA1586, KIDINS220, KIF14, KIF15, KIF16B, KIF18A, KIF20A, KIF23, KIF24, KIF3C, KIF4A, KIF5C, KIFC1, KIT, KITLG, KLF12, KLF2, KLF6, KLHL20, KLHL5, KLRG1, KMT5B, KNL1, KNSTRN, KPNA5, KRT23, KRT25, KRT34, KRT77, KRTAP1-1, KRTAP1-5, KRTAP3-3, KYNU, L3HYPDH, L3MBTL2, LACTB, LACTB2, LAMA2, LAMA4, LAMB1, LAMP5, LARGE1, LCE5A, LCMT2, LCORL, LDB2, LDHA, LDLR, LDLRAD4, LEF1, LEP, LFNG, LGALS2, LGI2, LHFPL6, LHPP, LHX2, LHX4, LIG4, LILRA3, LIMD2, LIMS3, LIN7A, LINGO1, LMBRD2, LMLN, LMO7, LMOD1, LOXL1, LOXL4, LPL, LRBA, LRFN3, LRIF1, LRRC17, LRRC2, LRRC34, LRRCC1, LRRIQ3, LRRK2, LSM8, LTBP4, LTO1, LUC7L3, LXN, LYPLAL1, LYRM2, LYSMD3, LYSMD4, LYVE1, LYZ, LZTS1, MACROD2, MAGED4, MAGI2, MAGI3, MALT1, MAMDC2, MANSC1, MAP10, MAP1A, MAP1B, MAP1LC3C, MAP2, MAP3K20, MAP3K6, MAP7, MAPK10, MAPK12, MAPK9, MAPKAP1, MARCKS, MARK1, MARVELD1, MARVELD2, MASP1, MBNL3, MCAM, MCCC1, MCM10, MCM9, MDGA1, MEAK7, MECOM, MED22, MED7, MEGF6, MELK, MELTF, MEOX2, MEST, MET, METAP1D, METTL25, MGAT2, MGLL, MGP, MIA2, MICAL2, MICALL2, MICOS10, MIER1, MINDY2, MIS18BP1, MKRN3, MKS1, MKX, MLH3, MLIP, MMACHC, MME, MMP19, MMP7, MMS22L, MND1, MNMIP1, MNS1, MOCOS, MON2, MORN2, MORN5, MPDZ, MPP4, MRAP2, MREG, MRPL30, MRPL35, MRPL43, MRPL57, MRPS10, MRTFB, MS4A4A, MSL3, MSMO1, MSRA, MSRB1, MSRB3, MT1M, MTAP, MTCH2, MTCL1, MTERF1, MTERF2, MTFR2, MTHFD2L, MTMR2, MTMR4, MTRES1, MTRF1, MUC20, MX1, MXRA5, MYADM, MYBPH, MYH1, MYH11, MYH2, MYL1, MYL6, MYLK, MYO10, MYO1B, MYO5A, MYOC, MYOCD, MYOF, MYOZ2, MYPN, MYRIP, MYSM1, N4BP2, NAA30, NABP1, NACC1, NANOG, NANOS1, NAP1L2, NAV1, NAV2, NAV3, NBEA, NCALD, NCAPG2, NCF2, NCKAP5, NCOA6, NDC80, NDN, NDRG2, NDUFA6, NDUFAF3, NDUFAF6, NDUFB2, NDUFC2, NEBL, NECTIN3, NEDD8, NEDD9, NEFH, NEFM, NEK1, NEK10, NEK11, NEK2, NEK3, NEK9, NETO2, NEXN, NFE2L3, NFIB, NFYB, NHLH2, NIBAN1, NICN1, NIPAL2, NIPAL3, NIPSNAP3A, NIPSNAP3B, NIT2, NKAPL, NLGN1, NLGN4Y, NLN, NMB, NME5, NMNAT1, NMU, NNMT, NOC2L, NOP53, NOSTRIN, NPEPL1, NPHP1, NPNT, NPRL3, NPY1R, NQO1, NR2F1, NR4A3, NRBP2, NREP, NRP1, NRXN3, NSD2, NT5E, NTN4, NTNG1, NTRK2, NUAK1, NUCKS1, NUDCD1, NUF2, NUFIP1, OAS1, OAS3, OAZ3, OCLN, ODAD2, ODF2L, OGG1, OGT, OLAH, OLFM1, OLFML2A, OLFML3, OMD, OR51E2, OR5I1, OR7D2, ORC6, OSGIN1, OSMR, OSTM1, OTUD7A, OXCT1, OXTR, P2RY6, P4HB, PAFAH1B1, PAIP1, PALLD, PAMR1, PANK3, PAPPA, PAQR5, PAQR8, PARD3, PARD3B, PARD6A, PARM1, PARP11, PARP4, PARPBP, PARVA, PATZ1, PAX9, PBK, PBLD, PBRM1, PCBD2, PCDH18, PCDH9, PCDHA11, PCDHB6, PCK2, PCLAF, PCNT, PCSK1, PCSK2, PCSK5, PCSK7, PDCD1LG2, PDCD5, PDCD6IP, PDE1C, PDE3A, PDE4B, PDE4D, PDE4DIP, PDE5A, PDGFRA, PDHB, PDLIM5, PDLIM7, PDZRN3, PER1, PER2, PERM1, PEX5L, PFAS, PFDN1, PGAP4, PGBD1, PGK1, PGPEP1, PHC2, PHF20, PHF23, PHF5A, PHF6, PHGDH, PHKB, PHLDB1, PHOSPHO2, PHTF1, PHTF2, PHYHD1, PIEZO2, PIF1, PIGK, PIGN, PIM2, PIMREG, PIN4, PITPNC1, PITPNM2, PITPNM3, PITX2, PJVK, PKMYT1, PKN2, PLA1A, PLA2G2E, PLA2G4C, PLAC8, PLAT, PLAU, PLCB1, PLCB4, PLCL1, PLCL2, PLEKHA5, PLEKHA6, PLEKHA8, PLEKHG1, PLEKHG2, PLEKHG4, PLIN1, PLIN2, PLK4, PLOD2, PLPP6, PLPPR4, PLXNA2, PLXNA4, PNMA2, PNPLA4, POC1A, PODXL, POGLUT1, POLB, POLH, POLI, POLQ, POLR3H, PON2, POPDC1, POSTN, PPA2, PPARGC1A, PPHLN1, PPIC, PPIG, PPIL6, PPIP5K1, PPP1R12B, PPP1R14A, PPP1R15A, PPP2R1B, PPP3CA, PPP4R1, PRDM11, PRDM12, PRICKLE1, PRIM1, PRKAB2, PRKAG3, PRKD1, PRKG1, PRMT6, PRPF8, PRR5, PRR7, PRRT3, PRRX2, PRSS35, PRTFDC1, PRUNE2, PSAT1, PSCA, PSD3, PSEN2, PSG11, PSG3, PSG4, PSG8, PSG9, PSKH1, PSMD9, PSME3, PSPH, PSTK, PTGDS, PTGER3, PTGIS, PTGR2, PTGR3, PTN, PTPN11, PTPN13, PTPN18, PTPRD, PTPRK, PTPRO, PTX3, PUS7L, PXDN, PXMP2, PYCARD, PYROXD2, PZP, QDPR, QKI, R3HDM1, RAB12, RAB15, RAB28, RAB33A, RAB33B, RAB39B, RAB3D, RAB42, RAB9B, RABGAP1L, RABIF, RABL3, RAC2, RAD18, RAD51, RAD51AP1, RAD54B, RAD54L, RAD9B, RALA, RALGPS2, RAP1GDS1, RAPH1, RASAL2, RASD1, RASGRP1, RASIP1, RASL12, RASSF2, RASSF8, RAVER1, RBIS, RBKS, RBM43, RBMS1, RBMS3, RBP4, RBP7, RCAN1, RCAN2, RCAN3, RCBTB2, RCCD1, RCOR2, RDH11, RDH5, REST, RFLNA, RFTN1, RGCC, RGMB, RGN, RGS20, RGS4, RGS5, RGS7, RHBDL2, RHOJ, RIC3, RIMS1, RIMS3, RIN2, RIPK3, RIPOR2, RMDN1, RMDN2, RMI2, RNF128, RNF150, RNF17, RNF170, RNF175, RNLS, ROCK2, ROPN1, ROPN1B, ROR1, RORA, RPE, RPL18, RPL21, RPL22, RPL23A, RPL26, RPL31, RPL34, RPL7, RPLP1, RPLP2, RPS10, RPS12, RPS18, RPS23, RPS26, RPS27A, RPS4Y1, RPS4Y2, RPS6KA3, RPS6KA6, RRAS2, RRM2, RRP15, RSPH1, RSPO2, RSU1, RTKN2, RTL3, RTN1, RTN2, RTN4IP1, RTN4RL1, RUFY2, RUFY3, RUMY1, RUNDC1, RUNX1, RUNX1T1, RUNX2, RUVBL1, S100A10, S100A4, S100A6, S1PR5, SAA4, SACK1D, SACS, SAMD13, SAMD9, SAMD9L, SAMHD1, SANBR, SAXO4, SAXO6, SAYSD1, SBSPON, SCCPDH, SCD5, SCG5, SCHIP1, SCN8A, SCN9A, SCRG1, SCRN3, SCUBE3, SDSL, SEC11C, SEC22C, SEC24D, SEC31A, SECTM1, SEL1L, SELENBP1, SELENOP, SEMA3A, SEMA3B, SEMA3C, SEMA5B, SEMA6D, SEMA7A, SENP6, SERF1B, SERINC2, SERPINB13, SERPINB8, SERPINB9, SERPINE1, SERPINF1, SERPINI1, SESN3, SF3A1, SFRP2, SFRP4, SGCA, SGCD, SGCG, SGO1, SGPL1, SGTB, SH2D5, SH3KBP1, SHANK2, SHC4, SHCBP1, SHISAL1, SHOX, SHROOM2, SHROOM3, SHTN1, SIRT3, SIRT5, SKA1, SKA2, SKA3, SLC14A2, SLC16A12, SLC16A14, SLC16A3, SLC16A6, SLC18B1, SLC19A3, SLC1A3, SLC22A2, SLC22A23, SLC22A3, SLC25A24, SLC25A37, SLC25A52, SLC26A1, SLC26A3, SLC26A4, SLC27A6, SLC28A2, SLC31A2, SLC35B4, SLC35E3, SLC38A1, SLC38A2, SLC38A4, SLC43A2, SLC44A3, SLC45A4, SLC4A4, SLC4A7, SLC7A11, SLC8A1, SLC8A3, SLFN5, SLIRP, SLIT2, SLIT3, SLITRK4, SLITRK5, SLITRK6, SLPI, SLX4, SMAD9, SMARCAL1, SMCHD1, SMG1, SMIM19, SMIM43, SMIM8, SMUG1, SMYD2, SMYD3, SNAP29, SNCAIP, SNRPG, SNTB1, SNX21, SOCS6, SOHLH2, SORBS2, SORCS2, SORT1, SOST, SP140, SPA17, SPAG1, SPAG16, SPARCL1, SPATA17, SPATA22, SPATA33, SPC25, SPDL1, SPINK1, SPINK13, SPINK2, SPOCD1, SPON1, SPP1, SPRYD7, SPTLC3, SPTY2D1, SREK1, SRI, SRP19, SRP72, SRP9, SRSF6, SSBP1, SSR3, SSTR1, ST13, ST18, ST3GAL1, ST3GAL4, ST3GAL6, ST8SIA1, STAC, STAMBPL1, STAP2, STARD10, STARD13, STAT1, STAU2, STC2, STEAP4, STIM2, STK10, STK17A, STK32B, STK39, STMN1, STMN2, STMN3, STOML1, STOX2, STRADB, STX2, STX6, STXBP5, STXBP6, STYK1, SULF1, SULT1A1, SUOX, SURF2, SUSD1, SUSD2, SVEP1, SYCP2, SYNC, SYNDIG1, SYNE1, SYNPO2, SYNPO2L, SYT11, SYT15, SYTL2, SZT2, TACC3, TADA2A, TAF13, TAF1D, TAF5L, TAGLN, TANC2, TAOK3, TARBP1, TAS2R50, TASOR, TBC1D1, TBC1D19, TBC1D23, TBC1D8B, TBC1D9B, TBCB, TCF19, TCF4, TCHP, TCIM, TCP1, TCTA, TDRD7, TEK, TERF1, TFAM, TFCP2L1, TFDP1, TFPI, TFPI2, TGFBI, THAP2, THBS1, THBS2, THBS4, THEM4, THSD4, THTPA, TIAM2, TIFA, TIGD6, TIMM21, TIMP3, TINAGL1, TK1, TLR2, TLR4, TLX1, TM4SF4, TMC7, TMCC2, TMEM100, TMEM102, TMEM107, TMEM117, TMEM140, TMEM14A, TMEM158, TMEM185B, TMEM187, TMEM200A, TMEM26, TMEM50A, TMEM51, TMEM67, TMEM80, TMF1, TMLHE, TMOD2, TMSB4X, TMT1A, TMTC1, TMTC2, TMTC4, TNFRSF10C, TNFRSF11B, TNFRSF19, TNFSF15, TNFSF4, TNIP3, TNN, TOM1, TOX, TP53I3, TP63, TPCN2, TPD52, TPM1, TPM2, TPM3, TPM4, TPST1, TPT1, TPTE, TRAF1, TRAF3, TRAF3IP3, TRAF5, TRAM1L1, TRDMT1, TRIM14, TRIM15, TRIM2, TRIM23, TRIM32, TRIM34, TRIM36, TRIM6, TRIM7, TRIM9, TRIO, TRIOBP, TRIP13, TRMT13, TRMT9B, TRNAU1AP, TRPA1, TRPC6, TRPM7, TRPS1, TRPV2, TSEN15, TSEN2, TSHZ3, TSKS, TSLIG1, TSLP, TSNAXIP1, TSPAN12, TSPAN13, TSPAN15, TSPAN18, TSPAN2, TSPAN9, TSPYL4, TTC12, TTC28, TTC3, TTC7B, TTK, TTLL1, TTLL7, TTR, TTYH2, TUBA1B, TUBA8, TUBB3, TUBB6, TWSG1, TXLNG, TXNDC17, TYMS, UACA, UBASH3B, UBE2C, UBE2D4, UBE2T, UBE3D, UBQLN1, UBR3, UCHL1, UCHL3, UEVLD, UHRF1, ULBP1, UNC5B, UQCC2, UROS, USP34, USP40, USP49, USP6NL, USP9Y, UTP15, UTY, VANGL1, VCAM1, VCAN, VCX, VCX2, VEGFA, VEGFC, VGLL3, VHL, VIM, VIT, VMP1, VNN1, VPS13A, VPS13B, VPS29, VPS41, VPS53, VSNL1, WAPL, WASHC3, WDFY3, WDFY4, WDR1, WDR19, WDR31, WDR41, WDR5B, WDR7, WDR77, WFDC1, WFDC13, WFDC8, WNT5A, WNT5B, WSB1, WWC2, XG, XK, XKR6, XPO6, XRCC2, YWHAB, ZACN, ZBED3, ZBED5, ZBTB26, ZBTB38, ZBTB46, ZBTB49, ZC2HC1A, ZC3H7B, ZCCHC4, ZCCHC7, ZCRB1, ZDHHC2, ZDHHC21, ZDHHC3, ZFHX2, ZFHX4, ZFP2, ZFP69, ZFP82, ZFP90, ZFPM1, ZFY, ZFYVE16, ZFYVE9, ZIC1, ZMYM4, ZNF107, ZNF135, ZNF143, ZNF17, ZNF189, ZNF226, ZNF239, ZNF273, ZNF287, ZNF300, ZNF302, ZNF334, ZNF33A, ZNF33B, ZNF347, ZNF354A, ZNF354C, ZNF396, ZNF408, ZNF439, ZNF462, ZNF469, ZNF471, ZNF48, ZNF514, ZNF519, ZNF527, ZNF528, ZNF546, ZNF568, ZNF577, ZNF585A, ZNF594, ZNF596, ZNF606, ZNF613, ZNF616, ZNF624, ZNF655, ZNF658, ZNF682, ZNF70, ZNF75D, ZNF839, ZNF93, ZNG1B, ZNRF2, ZRANB3, ZSCAN16, ZSCAN20, ZSCAN26, ZSCAN31, ZSWIM5, ZWILCH, ZWINT
